Paper: PMC10189353
Gene lists read by software from the paper's tables and supplementary files (Rummagene). Names were converted to human gene symbols, whatever the organism studied; row order is not kept.

Column: mmc9.xlsx-Table_S2-Table_S2_GPVI-mediated_platelet_activation_Signaling_Pathway_related_gene_https_reactome_org_content_detail_R-HSA-114604
Caption: Supplementary material
Genes (35): RHOA, MPIG6B, PIK3CA, LCK, PIK3R3, LYN, VAV1, LAT, FYN, PIK3R2, PTPN6, PIK3R5, FCER1G, PIK3CG, PIK3CB, PTPN11, GP6, PDPK1, RAC2, LCP2, RHOG, VAV3, PIK3R6, COL1A1, COL1A2, VAV2, PDPN, PIK3R1, PLCG2, RHOB, PRKCZ, RAC1, SYK, CDC42, CLEC1B

Column: mmc9.xlsx-Table_S4-Table_S4_The_expression_data_of_GPVI-mediated_platelet_activation_Signaling_Pathway_related_gene_in_19_cancer_types_in_TCGA_dataset
Caption: Supplementary material
Genes (36): PTPN11, VAV3, FCER1G, PIK3R6, COL1A1, RAC1, PDPK1, PIK3R2, PIK3R5, LAT, RHOA, PIK3R1, RAC2, PLCG2, FYN, PDPN, COL1A2, PIK3CG, CDC42, PTPN6, GP6, MPIG6B, SYK, CLEC1B, PIK3CB, RHOB, LCK, PIK3CA, RHOG, LYN, VAV1, ID1, VAV2, PIK3R3, LCP2, PRKCZ

Column: mmc9.xlsx-Table_S10-Table_S10_Correlations_of_GMPA_score_with_diverse_immune_signatures_genes_in_19_cancer_types_from_TCGA
Caption: Supplementary material
Genes (60): MYBL2, HLA-DQB1, HLA-B, HLA-DPA1, PDCD1LG2, ID1, CDK2, HLA-DMA, IRF1, TIGIT, HAVCR2, E2F1, BTLA, ESCO2, ICOS, HLA-DRB1, TNFRSF9, CD70, TNFSF9, AURKB, TAPBP, CD40LG, TNFSF4, B2M, AURKA, HLA-DRA, CD40, CIITA, IRF2, TAP1, BUB1, CD28, MCM2, NLRC5, HLA-C, ICOSLG, HLA-DPB1, CD27, CD80, HLA-A, TNFRSF4, HLA-DMB, HLA-DQA1, CCNE1, TAP2, GBP4, LAG3, CD86, CCND1, CTLA4, PLK1, CCNB1, CETN3, CD274, MKI67, CD83, GBP5, JAK2, PDCD1, MCM6

Column: mmc9.xlsx-Table_S11-Unnamed_4
Caption: Supplementary material
Genes (5): C6, C2, C5, C4A, C3
